Source: Rummagene, which extracts columns of genes from supplementary tables. Genes are given as human symbols even where the study used another organism, and not in the table's order.

Genes (1959): A2ML1, ABCA1, ABCA12, ABCA4, ABCB1, ABCC1, ABCC10, ABCC12, ABCC4, ABCC5, ABCF2, ABHD16A, ABHD17A, ABI1, ABLIM1, ABRAXAS2, ABTB3, ACACA, ACAD8, ACADVL, ACAN, ACAP2, ACCS, ACE, ACMSD, ACO1, ACOX3, ACP5, ACSBG2, ACSL1, ACTB, ACY1, ADA, ADAM10, ADAM22, ADAMTS1, ADAMTS13, ADAMTS15, ADAMTS16, ADAMTS2, ADAMTS3, ADAMTS7, ADAMTSL2, ADAP2, ADCY3, ADCY6, ADCY8, ADCY9, ADD3, ADGB, ADGRE1, ADGRF5, ADGRG1, ADGRG6, ADGRL2, ADGRV1, ADI1, ADO, ADRM1, AEBP1, AFG3L2, AGBL1, AGMO, AHDC1, AHNAK, AHNAK2, AKAP6, AKAP9, ALAS1, ALDH1A2, ALDH1L2, ALG1, ALG9, ALKAL1, ALOXE3, ALPK2, ALPK3, AMD1, AMDHD2, AMOTL2, AMPD3, AMY2A, ANAPC4, ANGPTL5, ANK2, ANK3, ANKEF1, ANKIB1, ANKLE2, ANKRD10, ANKRD11, ANKRD12, ANKRD52, ANKZF1, ANO5, ANO9, ANPEP, ANXA4, ANXA5, ANXA6, AP1S2, AP2A2, APBA1, APCS, APOA2, APOB, APOL3, APP, APPBP2, APTX, AQR, ARAP1, ARF4, ARFGEF2, ARFGEF3, ARHGAP1, ARHGAP12, ARHGAP18, ARHGAP19, ARHGAP21, ARHGAP25, ARHGAP28, ARHGAP32, ARHGAP40, ARHGAP42, ARHGAP44, ARHGDIG, ARHGEF26, ARHGEF28, ARHGEF4, ARID3A, ARID4A, ARMC1, ARNT2, ARPC5, ARR3, ARRB1, ARRB2, ARSA, ARSG, ART4, ASAP1, ASAP2, ASB1, ASB17, ASCC2, ASCC3, ASGR2, ASL, ASTL, ASTN1, ATAD2, ATE1, ATF3, ATG2B, ATM, ATP1B3, ATP2B3, ATP2C1, ATP5F1C, ATP6V1A, ATP6V1H, ATP8B1, ATP8B2, ATPSCKMT, ATRAID, ATRNL1, ATXN2L, AURKA, B3GALT4, B3GALT6, B3GAT1, B3GNT2, B4GALT6, BACE1, BAIAP2, BAIAP2L1, BAZ2A, BBS2, BCAN, BCAR3, BCAS3, BCCIP, BCKDHA, BCL11A, BCO2, BCR, BEGAIN, BICC1, BIN1, BIN3, BIRC6, BLOC1S6, BLTP1, BLTP3A, BLTP3B, BMAL1, BMP10, BMP4, BOLL, BRCA2, BRD3, BRD9, BRINP3, BRIP1, BRIX1, BRSK2, BTBD3, BTD, BTG4, BTK, BUB1, BZW1, C11orf58, C11orf91, C12orf56, C19orf67, C1QL3, C2CD3, C2CD4C, C2orf69, C3, C4A, C4B, C5orf15, C5orf24, CA1, CA3, CACNA1A, CACNA1G, CACNA1H, CACNA2D1, CACNG4, CACNG8, CACUL1, CADPS2, CALR, CAMTA1, CANT1, CAPN1, CAPN2, CAPN9, CAPRIN1, CASD1, CASK, CASP10, CASP6, CASP7, CASP8, CASP8AP2, CASQ2, CASR, CBLN1, CBX3, CBX4, CBX5, CC2D2A, CCDC106, CCDC134, CCDC32, CCDC71, CCDC80, CCDC88C, CCNB3, CCNI2, CCNYL1, CCR8, CCR9, CCT7, CD151, CD164, CD274, CD38, CD4, CD5L, CDC42, CDC42BPB, CDH1, CDH15, CDH16, CDH2, CDH24, CDH26, CDH3, CDH4, CDH6, CDHR1, CDHR2, CDK12, CDK17, CELA1, CELSR1, CELSR2, CEMIP2, CEP131, CEP152, CEP290, CEP57L1, CERT1, CES3, CETP, CFAP300, CFAP43, CFAP65, CFB, CFLAR, CGNL1, CHD7, CHI3L2, CHKA, CHL1, CHMP2B, CHRFAM7A, CHRNA2, CHRNA7, CHST10, CHST12, CHST6, CIBAR1, CIC, CKB, CKM, CKMT1A, CLASP2, CLCN7, CLDN12, CLDN5, CLEC4E, CLGN, CLIC6, CLINT1, CLIP2, CLNS1A, CLPB, CLPTM1, CLPTM1L, CLTC, CLTCL1, CLUH, CMAS, CNDP1, CNGA3, CNKSR3, CNNM3, CNOT1, CNOT10, CNOT3, COG1, COL12A1, COL14A1, COL21A1, COL2A1, COL4A5, COL5A3, COL6A3, COL6A6, COL7A1, COLGALT1, COMP, COMT, COMTD1, COPB1, COQ5, COQ6, COQ9, CORO1C, CORO6, CP, CPA1, CPA2, CPD, CPNE5, CPT1B, CPT2, CRB2, CRHBP, CRISPLD2, CRLF1, CROT, CRP, CRY2, CRYZL1, CSF1, CST1, CTDSP1, CTDSPL2, CTLA4, CTNNB1, CTSH, CTSL, CTSS, CUBN, CUL7, CUX2, CXADR, CXCR1, CXorf38, CYB5D1, CYBC1, CYP11A1, CYP11B1, CYP17A1, CYP19A1, CYP1A1, CYP1B1, CYP27A1, CYP2J2, CYTL1, DAAM2, DAG1, DAGLA, DARS1, DBF4, DBF4B, DCAF17, DCHS1, DCHS2, DDHD1, DDHD2, DDR2, DDX39A, DDX3X, DDX43, DDX52, DDX55, DEAF1, DEK, DENND11, DENND4B, DEPDC1, DESI1, DGKD, DGKI, DHODH, DHRS7, DHX8, DIAPH1, DIO3, DIPK1A, DIPK1C, DIS3L, DISP3, DLAT, DLEC1, DLG4, DLGAP2, DLGAP4, DLL1, DMD, DMRTA2, DMXL2, DNAAF5, DNAAF6, DNAH11, DNAH12, DNAH2, DNAH5, DNAH7, DNAH8, DNAH9, DNAI1, DNAI7, DNAJA3, DNAJB11, DNAJB12, DNAJB13, DNAJB5, DNAJB6, DNAJC13, DNAJC16, DNAJC30, DNAJC9, DNM1, DNMT3A, DNMT3B, DOCK10, DOCK11, DOCK2, DOCK3, DOCK5, DOCK7, DOCK8, DOCK9, DOK2, DPEP1, DPF3, DPP4, DPP9, DPYSL5, DRC8, DSG2, DSP, DTX3L, DUS4L, DYNC1I2, DYNC1LI2, DYNC2I1, DYNLRB2, DYSF, DYTN, EDAR, EDEM1, EED, EEF1A1, EEF1AKMT1, EEF1B2, EEF2, EEIG2, EEPD1, EFEMP2, EFNA2, EGFL6, EGLN1, EGR2, EHBP1, EHD3, EIF2B4, EIF3D, EIF3G, EIF4B, EIF4G1, EIF4G2, EIF5, EIF5A, ELMO1, ELP6, EMILIN1, EMILIN2, EML2, EML5, EML6, ENGASE, ENO2, ENO3, ENOX2, ENPP1, ENTPD2, ENTPD4, EOMES, EP300, EPAS1, EPB41, EPB41L3, EPDR1, EPHA4, EPHB6, EPPK1, EPS15, ERAP2, ERC2, ERGIC2, ERI2, ERP44, ESCO2, ESR2, ESRP1, ESRRB, ESRRG, ESYT1, ESYT2, ETF1, ETFBKMT, EVI5, EXOC3, EXOC3L2, EXOC6B, EXOSC7, EXT2, EZR, F10, FABP3, FAM151A, FAM217B, FAM234B, FAM32A, FAM89A, FANCA, FANCB, FANCM, FARP1, FARP2, FASLG, FASN, FASTKD4, FAT1, FAT2, FAT3, FAT4, FBN1, FBN2, FBN3, FBXL18, FBXL3, FBXO21, FBXO31, FBXO34, FBXO40, FBXO6, FBXW10, FBXW12, FBXW8, FCSK, FER1L6, FGFR2, FGFR3, FHDC1, FICD, FIGLA, FKBP10, FKBP15, FKBP8, FKBP9, FKRP, FLNC, FMN1, FMO5, FN1, FNDC4, FOXM1, FOXN3, FOXO1, FOXO3, FOXRED2, FPGT, FRAS1, FREM1, FREM2, FRMD1, FRMD4B, FRMPD4, FRY, FSHR, FSIP1, FTSJ1, FUCA1, FUT8, FUT9, FYCO1, G6PC1, G6PD, GAA, GAB3, GADD45A, GALE, GALNT12, GALNT8, GAMT, GANAB, GAPT, GARNL3, GBA1, GBE1, GBF1, GCHFR, GDAP2, GDF6, GDPD1, GGCX, GGT1, GGT5, GIMAP4, GIMAP7, GINS1, GIT2, GJC1, GK2, GLB1, GLB1L2, GLCCI1, GLDN, GLIPR1, GLS2, GLT8D2, GLUD1, GMDS, GMPPA, GNAI1, GNAI2, GNAL, GNE, GNL1, GNL2, GNPTAB, GNRH1, GOLGA2, GOLGA5, GOLIM4, GOT1, GPALPP1, GPAT2, GPATCH1, GPATCH11, GPC6, GPER1, GPI, GPM6B, GPR137B, GPR156, GPR34, GPR4, GPR55, GPR78, GPR85, GPRC5C, GPRC6A, GPSM1, GPSM2, GPX3, GRB7, GREB1L, GRHL1, GRIA1, GRIA2, GRID2, GRID2IP, GRIK1, GRIK2, GRIN1, GRIN2C, GRIN2D, GRK3, GRK5, GRSF1, GSAP, GSDME, GSN, GSTA1, GSTM3, GSTT1, GTF3C2, GTF3C3, GTPBP3, GTPBP6, GUCA1A, GUCA1B, GUCY1A1, GUCY2C, GUCY2F, GULP1, GYG1, H2BC14, H4C14, HACE1, HADH, HARBI1, HBA1, HBA2, HBB, HBE1, HBZ, HDAC2, HDAC4, HDAC5, HDGFL1, HDLBP, HEATR1, HEBP2, HECTD1, HECW1, HEPACAM, HERC1, HERC3, HEXA, HIC2, HIF1A, HIF3A, HINT2, HIP1, HIVEP2, HK1, HK3, HKDC1, HLA-A, HLA-B, HLA-DPB1, HLA-DQA1, HLA-DRB1, HLA-DRB5, HLA-E, HLF, HMBOX1, HMCN1, HMCN2, HMGB1, HMGXB3, HMOX1, HMX3, HNRNPK, HOXA13, HOXC9, HPDL, HPF1, HPS6, HRC, HSD17B10, HSD3B7, HSP90B1, HSPA1A, HSPA4, HSPA5, HSPA8, HSPA9, HSPBAP1, HSPBP1, HTR3A, HTT, HVCN1, HYDIN, IARS1, ICA1, ICOSLG, IDE, IDH2, IDI1, IFFO1, IFI44, IFIT1, IFNA17, IFRD1, IFRD2, IFT140, IFT172, IFT56, IGF2R, IGH, IGK, IGLON5, IGSF21, IK, IL10, IL16, IL17RD, IL1B, IL1RAP, IL20RA, IL21R, IL4I1, IL7R, ILRUN, IMP3, INO80, INPP1, INPP5F, INPP5K, INPPL1, INSR, INTS6, IP6K1, IP6K2, IPO7, IQGAP2, IQSEC1, IQSEC2, IRAG1, IRF3, IRF4, IRF5, IRF7, IRGC, IRS2, ISG20L2, ISM1, ITGA2, ITGA3, ITGA5, ITGA6, ITGA8, ITGB1, ITGB3, ITIH3, ITM2B, ITPR1, ITPRIP, ITSN1, IVD, JAG1, JAK1, JAKMIP2, JMJD1C, JMJD7, JMY, JPH1, JPH3, KAT7, KAT8, KATNB1, KATNBL1, KAZN, KBTBD12, KCNG4, KCNH2, KCNH8, KCNJ10, KCNJ9, KCNK10, KCNK3, KCNK9, KCNQ5, KCNT2, KCTD12, KCTD14, KDM2A, KDM4A, KDM4C, KHSRP, KIAA1549, KIF13A, KIF16B, KIF1A, KIF1B, KIF20B, KIF21B, KIF23, KIN, KLF4, KLF5, KLF6, KLHL11, KLHL13, KLHL38, KLHL40, KLHL6, KLKB1, KMT2B, KMT2C, KNDC1, KNTC1, KPNA1, KPNB1, KRT17, LACTBL1, LAMA1, LAMA2, LAMA5, LAMB1, LAMB2, LAMC1, LAMC2, LARGE1, LARP1, LCLAT1, LCN15, LCP1, LCT, LDHD, LDLR, LDLRAP1, LENG9, LFNG, LGALS3BP, LGALS4, LGI1, LHCGR, LHX6, LIF, LIFR, LIG1, LINGO2, LMAN2, LMBRD2, LMOD1, LNX2, LOX, LOXHD1, LPCAT4, LPIN2, LPIN3, LRG1, LRIG3, LRIT2, LRP1, LRP1B, LRP2, LRPAP1, LRRC10, LRRC14, LRRC32, LRRC42, LRRC4C, LRRC75B, LRRC9, LRRN3, LRWD1, LUC7L, LYPD6, LYST, MACF1, MAD1L1, MADD, MAGI1, MAGI3, MAML3, MAN1B1, MAN2A2, MAN2B2, MAP1A, MAP1B, MAP2K4, MAP3K11, MAP3K2, MAP3K9, MAP4K1, MAPK1, MAPK14, MAPKBP1, MASP2, MAST3, MAT2A, MBIP, MCM6, MCTP2, MDGA2, ME2, MED13, MED14, MED27, MEF2A, MEFV, MEGF11, MEGF6, MEIS1, MELTF, MEP1A, METAP1D, METTL4, METTL8, METTL9, MFAP4, MFSD8, MGAM, MICAL3, MLH1, MLXIP, MLYCD, MMAB, MMP13, MMP17, MMP21, MMP24, MMP25, MMP9, MOGAT2, MOGS, MON1A, MORC4, MOV10L1, MPDZ, MPL, MPP4, MPP7, MPRIP, MPST, MR1, MRC1, MROH1, MRPL1, MRPL24, MRPS22, MSS51, MST1, MST1R, MT-CO1, MT-CO2, MT-CO3, MT-CYB, MT-ND2, MT-ND5, MTCL1, MTERF4, MTFR2, MTG2, MTHFD1, MTM1, MTRES1, MUC2, MUL1, MUSTN1, MVP, MXD4, MXRA8, MYB, MYBPC1, MYBPC3, MYCL, MYD88, MYH1, MYH10, MYH2, MYH6, MYH7, MYLK, MYO15B, MYO1C, MYO3A, MYO5A, MYO7A, MYO9A, MYOF, MYOM2, MYORG, MYT1, NANOG, NAPG, NARF, NARS1, NARS2, NASP, NAV3, NBAS, NBEA, NBEAL1, NBN, NCAM1, NCAPG2, NCBP1, NCKAP1L, NCOA7, NCOR1, NDRG2, NDST1, NDUFA10, NDUFS1, NDUFS2, NEB, NECTIN3, NEDD4, NEFM, NEIL1, NEK11, NELFB, NEMF, NEMP1, NES, NEU3, NEU4, NEURL1, NIBAN1, NICN1, NIN, NIPBL, NLE1, NLRC3, NLRP12, NLRP4, NME1, NME7, NME8, NMT2, NOC3L, NOG, NOL10, NOL7, NOP2, NOP58, NOS1, NOS2, NOTCH2, NPAS2, NPAS4, NPL, NPR1, NPR2, NPTN, NPTX1, NPTX2, NR3C1, NR4A1, NRAP, NRIP1, NRM, NRP2, NRXN1, NRXN2, NRXN3, NSD2, NSF, NSUN4, NSUN7, NT5C2, NT5C3A, NT5C3B, NT5DC3, NUDT12, NUP205, NUP210, NUP35, NUP85, NXF2B, NXPH1, NYX, OBSL1, ODC1, OGDH, OGFOD1, OPLAH, OPN4, OPRD1, OPTN, OR10A6, OR52P1, OR6C4, ORC2, OSBPL10, OSBPL1A, OSBPL3, OTOF, OTULIN, P2RX5, P4HA1, PA2G4, PACS2, PAFAH1B2, PALLD, PAN2, PAOX, PAPLN, PAPPA2, PAQR5, PARD3, PARG, PARP14, PARP4, PARP6, PATL1, PBK, PCDH1, PCDH10, PCDH11X, PCDH12, PCDH15, PCDH7, PCDH9, PCDHA2, PCDHA7, PCDHA8, PCDHAC2, PCDHB3, PCDHGA11, PCDHGA12, PCK2, PCMTD1, PCNT, PCNX2, PCOLCE, PCSK1, PCSK2, PCSK5, PCYT1A, PDCD2, PDCD7, PDE11A, PDE4A, PDE4D, PDE6B, PDGFRB, PDHA1, PDHB, PDK3, PDS5B, PDZD4, PER1, PER2, PEX13, PFAS, PFKM, PFKP, PGA5, PGC, PGLYRP1, PGLYRP2, PGM1, PGM3, PGRMC1, PGRMC2, PHAF1, PHF19, PHF8, PHKG1, PHLDB2, PHPT1, PHRF1, PIEZO2, PIGQ, PIGR, PIH1D1, PIH1D2, PIK3C2B, PIK3C3, PIK3CD, PIK3CG, PIM1, PIP5K1C, PIPOX, PITPNC1, PKD1, PKD1L1, PKD1L2, PKD2, PKD2L1, PKN2, PLA2G15, PLA2G4F, PLAAT3, PLAGL2, PLB1, PLBD2, PLCB1, PLCB3, PLCD3, PLCG1, PLCL1, PLCL2, PLCXD1, PLD1, PLD2, PLD3, PLEC, PLEKHA6, PLEKHA7, PLEKHB2, PLEKHF2, PLEKHG4B, PLEKHG6, PLEKHN1, PLOD2, PLRG1, PLXDC1, PLXNA1, PLXNA3, PLXNB2, PNOC, PNP, PNPLA8, POC1A, POFUT1, POGK, POLA1, POLB, POLG, POLQ, POLR2A, POMK, POR, POU4F1, PPA1, PPEF1, PPEF2, PPFIA2, PPFIBP2, PPM1A, PPM1H, PPP1R14A, PPP1R3G, PPP2R2B, PPP2R3C, PPP2R5C, PPP3CA, PPP4C, PPT1, PPTC7, PRAM1, PRDM16, PRDM9, PRDX1, PRDX6, PREP, PRF1, PRKAA2, PRKAB2, PRKCB, PRKCD, PRKCE, PRKCI, PRKCSH, PRKD3, PRKDC, PRKG1, PRKG2, PRKN, PRMT5, PROC, PRODH, PRPF18, PRPF39, PRPF8, PRPSAP1, PRRC1, PRRC2B, PRSS16, PRSS23, PRSS37, PRTG, PSD, PSMB10, PSMB5, PSMB9, PSMD13, PSME3, PTCHD3, PTGIS, PTGS2, PTK2, PTPN6, PTPN7, PTPRB, PTPRD, PTPRQ, PTPRZ1, PTRH1, PVALB, PXDN, QSOX2, RAB11B, RAB11FIP1, RAB11FIP5, RAB1A, RAB23, RAB26, RAB27B, RAB38, RAB39B, RABEPK, RABGGTB, RAG1, RAG2, RALGAPA2, RAMP1, RAPGEF1, RAPGEF6, RAPSN, RASAL2, RASEF, RASGRP1, RASIP1, RASSF1, RBM15, RBM25, RBM26, RBM4, RBM5, RBP3, RBPMS, RBSN, RCBTB2, RCHY1, RCL1, RCN1, RCOR3, RDH12, RDH5, RDH8, RDX, RERGL, REXO1, REXO4, RGS7, RGS9BP, RHOD, RHOT1, RIMS1, RIPK3, RIPOR1, RIPOR2, RLN3, RND3, RNF123, RNF139, RNF14, RNF213, RNF34, RNH1, RNPC3, ROBO1, ROBO2, ROCK1, ROCK2, ROPN1L, ROR1, RPA2, RPE65, RPGRIP1, RPL11, RPLP0, RPN1, RPS15, RPS23, RPS6KA5, RPTOR, RRAS2, RRN3, RTKN, RTTN, RUNX1, RUSC2, RWDD2B, RYR1, RYR2, RYR3, SACK1B, SACK1C, SACK1E, SACS, SAMD3, SAMD9, SAP30BP, SARDH, SART1, SAT2, SATB1, SATB2, SBF1, SBNO2, SCAMP1, SCARB1, SCN4A, SCUBE1, SCUBE2, SCUBE3, SDS, SEC13, SEC14L1, SEC14L2, SEC24B, SEC61B, SEC62, SEL1L3, SELENBP1, SELENOT, SEMA3A, SEMA3F, SEMA4D, SEMA6B, SEMA7A, SENP3, SENP5, SERPINA1, SERPINA10, SERPINA7, SERPINB1, SERPINF2, SETD3, SETX, SEZ6, SF3A3, SGK1, SGK2, SGPL1, SH3BGR, SH3BP4, SH3D19, SH3GL2, SHANK3, SHMT1, SHOC2, SHTN1, SIGLEC1, SIPA1L1, SIPA1L2, SIPA1L3, SIRPB1, SKAP1, SLAMF1, SLAMF9, SLC12A3, SLC12A4, SLC12A7, SLC15A1, SLC16A13, SLC16A3, SLC16A9, SLC1A7, SLC22A13, SLC22A4, SLC23A2, SLC25A12, SLC25A23, SLC25A24, SLC26A3, SLC26A5, SLC26A6, SLC30A4, SLC30A9, SLC34A1, SLC34A2, SLC35D3, SLC35H1, SLC39A7, SLC3A2, SLC41A2, SLC44A4, SLC4A1, SLC4A2, SLC4A3, SLC4A5, SLC5A7, SLC66A1, SLC68A1, SLC6A16, SLC8A1, SLC9A2, SLC9A8, SLIT3, SLITRK1, SLITRK3, SLU7, SMARCAD1, SMARCC1, SMC1A, SMC6, SMCHD1, SMG1, SMOX, SMPD4, SMYD1, SMYD2, SNAPC3, SNCAIP, SND1, SNTG1, SNX1, SNX11, SNX13, SNX24, SNX27, SNX29, SORCS1, SORL1, SOWAHC, SOX21, SOX5, SOX9, SPAG5, SPAG9, SPATA7, SPDEF, SPDYA, SPICE1, SPINT2, SPPL2B, SPTBN2, SPTBN4, SRBD1, SRCAP, SRPK2, SRSF3, SSC4D, SSH1, SSH2, ST18, ST3GAL1, ST3GAL5, STAB1, STAB2, STAC, STAG1, STAG2, STAMBP, STAMBPL1, STAR, STARD13, STARD3, STARD5, STAT3, STAT4, STIM1, STK17A, STK32C, STK36, STK40, STXBP5, SUCLA2, SULF2, SULT2A1, SULT2B1, SULT6B1, SUN2, SUSD6, SVEP1, SVIL, SYBU, SYNE1, SYNE2, SYNE3, SYNPO2L, SYT9, SYTL2, TAAR1, TAB1, TAB2, TAF1, TAF1A, TAF4B, TAF7L, TAF9, TANC2, TANGO2, TAOK2, TAOK3, TASOR, TBC1D20, TBC1D23, TBC1D5, TBCC, TBCD, TBL1Y, TBL3, TBX6, TCF12, TCF21, TCHH, TDP1, TDRD1, TDRD15, TDRD7, TDRKH, TECR, TEDC2, TENM3, TENT4A, TENT5A, TENT5C, TERT, TET2, TET3, TEX2, TEX261, TF, TFR2, TFRC, TG, TGFBR1, TGFBRAP1, TGM1, TGM2, THBS1, THBS4, THOC2, THRA, THRB, THSD7A, TKT, TLN2, TLR1, TLR2, TLR3, TLR7, TLR9, TM4SF4, TMC2, TMC3, TMCC1, TMED3, TMEM120B, TMEM132D, TMEM178A, TMEM182, TMEM184C, TMEM237, TMEM41A, TMEM59, TMEM62, TMEM65, TMPRSS3, TMTC3, TMTC4, TNC, TNFAIP2, TNFRSF1A, TNN, TNNI1, TNNI2, TNNT2, TNRC18, TNS1, TOMM70, TOP2A, TOP2B, TOPBP1, TPI1, TPO, TPTE2, TRAIP, TRAPPC13, TRAPPC6B, TRAPPC9, TRIM14, TRIM16, TRIM25, TRIM35, TRIM69, TRIM77, TRIO, TRMO, TRMT10A, TRMT61B, TRNT1, TRPC4, TRPC5, TRPC6, TRPC7, TRPM1, TRPM4, TSC22D1, TSEN34, TSG101, TSHR, TSLIG3A, TSLIG3C, TSPAN17, TSPAN4, TTC22, TTF1, TTI2, TTK, TTLL4, TTLL5, TTLL9, TTN, TUT1, TXN, TXNDC16, TXNRD2, TYK2, TYMP, TYRO3, TYSND1, TYW2, UACA, UBA3, UBA6, UBAP2L, UBC, UBE2L3, UBE2O, UBE3A, UBE3C, UBL7, UBLCP1, UBQLN4, UBR1, UBR3, UBR4, UBR5, UBTD1, UBTF, UBXN1, UCHL1, UCP2, UEVLD, UFSP2, UGGT2, UGT1A1, UGT2A1, UGT2B17, UGT8, UHMK1, UMOD, UNC13A, UNC13B, UPF2, URGCP, USF2, USH2A, USP15, USP16, USP21, USP28, USP46, USP48, USP5, USP7, UST, UTP11, UTP15, UTP20, UTRN, VANGL2, VARS1, VARS2, VAV3, VCAN, VCPIP1, VIPR1, VLDLR, VMA22, VN1R5, VPS13C, VPS13D, VPS4B, VPS52, VPS54, VPS8, VRK1, VRK3, VSIG10L, VSTM2A, VWA1, VWA8, VWF, WARS1, WASHC5, WDFY4, WDR11, WDR26, WDR27, WDR3, WDR35, WDR43, WDR82, WDR83, WEE1, WNK3, XAF1, XDH, XIAP, XKR9, XRN1, XYLT1, YAF2, YIPF6, YTHDC2, YTHDF1, ZAN, ZBTB7B, ZC3H14, ZC3H18, ZC3H8, ZDHHC11, ZDHHC18, ZEB2, ZFHX3, ZFHX4, ZFYVE26, ZGPAT, ZHX1, ZHX2, ZIC1, ZMIZ2, ZMYM1, ZMYM4, ZNF106, ZNF236, ZNF292, ZNF337, ZNF367, ZNF462, ZNF521, ZNF532, ZNF536, ZNF567, ZNF608, ZNF638, ZNF71, ZP1, ZPLD1, ZRANB1, ZRANB3, ZXDC, ZZEF1
Column: mmc1.xlsx-Dose-response-Unnamed_0

Genes (1962): A2ML1, ABCA1, ABCA12, ABCA4, ABCB1, ABCC1, ABCC10, ABCC12, ABCC4, ABCC5, ABCF2, ABHD16A, ABHD17A, ABI1, ABLIM1, ABRAXAS2, ABTB3, ACACA, ACAD8, ACADVL, ACAN, ACAP2, ACCS, ACE, ACMSD, ACO1, ACOX3, ACP5, ACSBG2, ACSL1, ACTB, ACY1, ADA, ADAM10, ADAM22, ADAMTS1, ADAMTS13, ADAMTS15, ADAMTS16, ADAMTS2, ADAMTS3, ADAMTS7, ADAMTSL2, ADAP2, ADCY3, ADCY6, ADCY8, ADCY9, ADD3, ADGB, ADGRE1, ADGRF5, ADGRG1, ADGRG6, ADGRL2, ADGRV1, ADI1, ADO, ADRM1, AEBP1, AFG3L2, AGBL1, AGMO, AHDC1, AHNAK, AHNAK2, AKAP6, AKAP9, ALAS1, ALDH1A2, ALDH1L2, ALG1, ALG9, ALKAL1, ALOXE3, ALPK2, ALPK3, AMD1, AMDHD2, AMOTL2, AMPD3, AMY2A, ANAPC4, ANGPTL5, ANK2, ANK3, ANKEF1, ANKIB1, ANKLE2, ANKRD10, ANKRD11, ANKRD12, ANKRD52, ANKZF1, ANO5, ANO9, ANPEP, ANXA4, ANXA5, ANXA6, AP1S2, AP2A2, APBA1, APCS, APOA2, APOB, APOL3, APP, APPBP2, APTX, AQR, ARAP1, ARF4, ARFGEF2, ARFGEF3, ARHGAP1, ARHGAP12, ARHGAP18, ARHGAP19, ARHGAP21, ARHGAP25, ARHGAP28, ARHGAP32, ARHGAP40, ARHGAP42, ARHGAP44, ARHGDIG, ARHGEF26, ARHGEF28, ARHGEF4, ARID3A, ARID4A, ARMC1, ARNT2, ARPC5, ARR3, ARRB1, ARRB2, ARSA, ARSG, ART4, ASAP1, ASAP2, ASB1, ASB17, ASCC2, ASCC3, ASGR2, ASL, ASTL, ASTN1, ATAD2, ATE1, ATF3, ATG2B, ATM, ATP1B3, ATP2B3, ATP2C1, ATP5F1C, ATP6V1A, ATP6V1H, ATP8B1, ATP8B2, ATPSCKMT, ATRAID, ATRNL1, ATXN2L, AURKA, B3GALT4, B3GALT6, B3GAT1, B3GNT2, B4GALT6, BACE1, BAIAP2, BAIAP2L1, BAZ2A, BBS2, BCAN, BCAR3, BCAS3, BCCIP, BCKDHA, BCL11A, BCO2, BCR, BEGAIN, BICC1, BIN1, BIN3, BIRC6, BLOC1S6, BLTP1, BLTP3A, BLTP3B, BMAL1, BMP10, BMP4, BOLL, BRCA2, BRD3, BRD9, BRINP3, BRIP1, BRIX1, BRSK2, BTBD3, BTD, BTG4, BTK, BUB1, BZW1, C11orf58, C11orf91, C12orf56, C19orf67, C1QL3, C2CD3, C2CD4C, C2orf69, C3, C4A, C4B, C5orf15, C5orf24, CA1, CA3, CACNA1A, CACNA1G, CACNA1H, CACNA2D1, CACNG4, CACNG8, CACUL1, CADPS2, CALR, CAMTA1, CANT1, CAPN1, CAPN2, CAPN9, CAPRIN1, CASD1, CASK, CASP10, CASP6, CASP7, CASP8, CASP8AP2, CASQ2, CASR, CBLN1, CBX3, CBX4, CBX5, CC2D2A, CCDC106, CCDC134, CCDC32, CCDC71, CCDC80, CCDC88C, CCNB3, CCNI2, CCNYL1, CCR8, CCR9, CCT7, CD151, CD164, CD274, CD38, CD4, CD5L, CDC42, CDC42BPB, CDH1, CDH15, CDH16, CDH2, CDH24, CDH26, CDH3, CDH4, CDH6, CDHR1, CDHR2, CDK12, CDK17, CELA1, CELSR1, CELSR2, CEMIP2, CEP131, CEP152, CEP290, CEP57L1, CERT1, CES3, CETP, CFAP300, CFAP43, CFAP65, CFB, CFLAR, CGNL1, CHD7, CHI3L2, CHKA, CHL1, CHMP2B, CHRFAM7A, CHRNA2, CHRNA7, CHST10, CHST12, CHST6, CIBAR1, CIC, CKB, CKM, CKMT1A, CLASP2, CLCN7, CLDN12, CLDN5, CLEC4E, CLGN, CLIC6, CLINT1, CLIP2, CLNS1A, CLPB, CLPTM1, CLPTM1L, CLTC, CLTCL1, CLUH, CMAS, CNDP1, CNGA3, CNKSR3, CNNM3, CNOT1, CNOT10, CNOT3, COG1, COL12A1, COL14A1, COL21A1, COL2A1, COL4A5, COL5A3, COL6A3, COL6A6, COL7A1, COLGALT1, COMP, COMT, COMTD1, COPB1, COQ5, COQ6, COQ9, CORO1C, CORO6, CP, CPA1, CPA2, CPD, CPNE5, CPT1B, CPT2, CRB2, CRHBP, CRISPLD2, CRLF1, CROT, CRP, CRY2, CRYZL1, CSF1, CST1, CTDSP1, CTDSPL2, CTLA4, CTNNB1, CTSH, CTSL, CTSS, CUBN, CUL7, CUX2, CXADR, CXCR1, CXorf38, CYB5D1, CYBC1, CYP11A1, CYP11B1, CYP17A1, CYP19A1, CYP1A1, CYP1B1, CYP27A1, CYP2J2, CYTL1, DAAM2, DAG1, DAGLA, DARS1, DBF4, DBF4B, DCAF17, DCHS1, DCHS2, DDHD1, DDHD2, DDR2, DDX39A, DDX3X, DDX43, DDX52, DDX55, DEAF1, DEK, DENND11, DENND4B, DEPDC1, DESI1, DGKD, DGKI, DHODH, DHRS7, DHX8, DIAPH1, DIO3, DIPK1A, DIPK1C, DIS3L, DISP3, DLAT, DLEC1, DLG4, DLGAP2, DLGAP4, DLL1, DMD, DMRTA2, DMXL2, DNAAF5, DNAAF6, DNAH11, DNAH12, DNAH2, DNAH5, DNAH7, DNAH8, DNAH9, DNAI1, DNAI7, DNAJA3, DNAJB11, DNAJB12, DNAJB13, DNAJB5, DNAJB6, DNAJC13, DNAJC16, DNAJC30, DNAJC9, DNM1, DNMT3A, DNMT3B, DOCK10, DOCK11, DOCK2, DOCK3, DOCK5, DOCK7, DOCK8, DOCK9, DOK2, DPEP1, DPF3, DPP4, DPP9, DPYSL5, DRC8, DSG2, DSP, DTX3L, DUS4L, DYNC1I2, DYNC1LI2, DYNC2I1, DYNLRB2, DYSF, DYTN, EDAR, EDEM1, EED, EEF1A1, EEF1AKMT1, EEF1B2, EEF2, EEIG2, EEPD1, EFEMP2, EFNA2, EGFL6, EGLN1, EGR2, EHBP1, EHD3, EIF2B4, EIF3D, EIF3G, EIF4B, EIF4G1, EIF4G2, EIF5, EIF5A, ELMO1, ELP6, EMILIN1, EMILIN2, EML2, EML5, EML6, ENGASE, ENO2, ENO3, ENOX2, ENPP1, ENTPD2, ENTPD4, EOMES, EP300, EPAS1, EPB41, EPB41L3, EPDR1, EPHA4, EPHB6, EPPK1, EPS15, ERAP2, ERC2, ERGIC2, ERI2, ERP44, ESCO2, ESR2, ESRP1, ESRRB, ESRRG, ESYT1, ESYT2, ETF1, ETFBKMT, EVI5, EXOC3, EXOC3L2, EXOC6B, EXOSC7, EXT2, EZR, F10, FABP3, FAM151A, FAM217B, FAM234B, FAM32A, FAM89A, FANCA, FANCB, FANCM, FARP1, FARP2, FASLG, FASN, FASTKD4, FAT1, FAT2, FAT3, FAT4, FBN1, FBN2, FBN3, FBXL18, FBXL3, FBXO21, FBXO31, FBXO34, FBXO40, FBXO6, FBXW10, FBXW12, FBXW8, FCSK, FER1L6, FGFR2, FGFR3, FHDC1, FICD, FIGLA, FKBP10, FKBP15, FKBP8, FKBP9, FKRP, FLNC, FMN1, FMO5, FN1, FNDC4, FOXM1, FOXN3, FOXO1, FOXO3, FOXRED2, FPGT, FRAS1, FREM1, FREM2, FRMD1, FRMD4B, FRMPD4, FRY, FSHR, FSIP1, FTSJ1, FUCA1, FUT8, FUT9, FYCO1, G6PC1, G6PD, GAA, GAB3, GADD45A, GALE, GALNT12, GALNT8, GAMT, GANAB, GAPT, GARNL3, GBA1, GBE1, GBF1, GCHFR, GDAP2, GDF6, GDPD1, GGCX, GGT1, GGT5, GIMAP4, GIMAP7, GINS1, GIT2, GJC1, GK2, GLB1, GLB1L2, GLCCI1, GLDN, GLIPR1, GLS2, GLT8D2, GLUD1, GMDS, GMPPA, GNAI1, GNAI2, GNAL, GNE, GNL1, GNL2, GNPTAB, GNRH1, GOLGA2, GOLGA5, GOLIM4, GOT1, GPALPP1, GPAT2, GPATCH1, GPATCH11, GPC6, GPER1, GPI, GPM6B, GPR137B, GPR156, GPR34, GPR4, GPR55, GPR78, GPR85, GPRC5C, GPRC6A, GPSM1, GPSM2, GPX3, GRB7, GREB1L, GRHL1, GRIA1, GRIA2, GRID2, GRID2IP, GRIK1, GRIK2, GRIN1, GRIN2C, GRIN2D, GRK3, GRK5, GRSF1, GSAP, GSDME, GSN, GSTA1, GSTM3, GSTT1, GTF3C2, GTF3C3, GTPBP3, GTPBP6, GUCA1A, GUCA1B, GUCY1A1, GUCY2C, GUCY2F, GULP1, GYG1, H2BC14, H4C14, HACE1, HADH, HARBI1, HBA1, HBA2, HBB, HBE1, HBZ, HDAC2, HDAC4, HDAC5, HDGFL1, HDLBP, HEATR1, HEBP2, HECTD1, HECW1, HEPACAM, HERC1, HERC3, HEXA, HIC2, HIF1A, HIF3A, HINT2, HIP1, HIVEP2, HK1, HK3, HKDC1, HLA-A, HLA-B, HLA-DPB1, HLA-DQA1, HLA-DRB1, HLA-DRB5, HLA-E, HLF, HMBOX1, HMCN1, HMCN2, HMGB1, HMGXB3, HMOX1, HMX3, HNRNPK, HOXA13, HOXC9, HPDL, HPF1, HPS6, HRC, HSD17B10, HSD3B7, HSP90B1, HSPA1A, HSPA4, HSPA5, HSPA8, HSPA9, HSPBAP1, HSPBP1, HTR3A, HTT, HVCN1, HYDIN, IARS1, ICA1, ICOSLG, IDE, IDH2, IDI1, IFFO1, IFI44, IFIT1, IFNA17, IFRD1, IFRD2, IFT140, IFT172, IFT56, IGF2R, IGH, IGK, IGLON5, IGSF21, IK, IL10, IL16, IL17RD, IL1B, IL1RAP, IL20RA, IL21R, IL4I1, IL7R, ILRUN, IMP3, INO80, INPP1, INPP5F, INPP5K, INPPL1, INSR, INTS6, IP6K1, IP6K2, IPO7, IQGAP2, IQSEC1, IQSEC2, IRAG1, IRF3, IRF4, IRF5, IRF7, IRGC, IRS2, ISG20L2, ISM1, ITGA2, ITGA3, ITGA5, ITGA6, ITGA8, ITGB1, ITGB3, ITIH3, ITM2B, ITPR1, ITPRIP, ITSN1, IVD, JAG1, JAK1, JAKMIP2, JMJD1C, JMJD7, JMY, JPH1, JPH3, KAT7, KAT8, KATNB1, KATNBL1, KAZN, KBTBD12, KCNG4, KCNH2, KCNH8, KCNJ10, KCNJ9, KCNK10, KCNK3, KCNK9, KCNQ5, KCNT2, KCTD12, KCTD14, KDM2A, KDM4A, KDM4C, KHSRP, KIAA1549, KIF13A, KIF16B, KIF1A, KIF1B, KIF20B, KIF21B, KIF23, KIN, KLF4, KLF5, KLF6, KLHL11, KLHL13, KLHL38, KLHL40, KLHL6, KLKB1, KMT2B, KMT2C, KNDC1, KNTC1, KPNA1, KPNB1, KRT17, LACTBL1, LAMA1, LAMA2, LAMA5, LAMB1, LAMB2, LAMC1, LAMC2, LARGE1, LARP1, LCLAT1, LCN15, LCP1, LCT, LDHD, LDLR, LDLRAP1, LENG9, LFNG, LGALS3BP, LGALS4, LGI1, LHCGR, LHX6, LIF, LIFR, LIG1, LINGO2, LMAN2, LMBRD2, LMOD1, LNX2, LOX, LOXHD1, LPCAT4, LPIN2, LPIN3, LRG1, LRIG3, LRIT2, LRP1, LRP1B, LRP2, LRPAP1, LRRC10, LRRC14, LRRC32, LRRC42, LRRC4C, LRRC75B, LRRC9, LRRN3, LRWD1, LUC7L, LYPD6, LYST, MACF1, MAD1L1, MADD, MAGI1, MAGI3, MAML3, MAN1B1, MAN2A2, MAN2B2, MAP1A, MAP1B, MAP2K4, MAP3K11, MAP3K2, MAP3K9, MAP4K1, MAPK1, MAPK14, MAPKBP1, MARCHF4, MASP2, MAST3, MAT2A, MBIP, MCM6, MCTP2, MDGA2, ME2, MED13, MED14, MED27, MEF2A, MEFV, MEGF11, MEGF6, MEIS1, MELTF, MEP1A, METAP1D, METTL4, METTL8, METTL9, MFAP4, MFSD8, MGAM, MICAL3, MLH1, MLXIP, MLYCD, MMAB, MMP13, MMP17, MMP21, MMP24, MMP25, MMP9, MOGAT2, MOGS, MON1A, MORC4, MOV10L1, MPDZ, MPL, MPP4, MPP7, MPRIP, MPST, MR1, MRC1, MROH1, MRPL1, MRPL24, MRPS22, MSS51, MST1, MST1R, MT-CO1, MT-CO2, MT-CO3, MT-CYB, MT-ND2, MT-ND5, MTCL1, MTERF4, MTFR2, MTG2, MTHFD1, MTM1, MTRES1, MUC2, MUL1, MUSTN1, MVP, MXD4, MXRA8, MYB, MYBPC1, MYBPC3, MYCL, MYD88, MYH1, MYH10, MYH2, MYH6, MYH7, MYLK, MYO15B, MYO1C, MYO3A, MYO5A, MYO7A, MYO9A, MYOF, MYOM2, MYORG, MYT1, NANOG, NAPG, NARF, NARS1, NARS2, NASP, NAV3, NBAS, NBEA, NBEAL1, NBN, NCAM1, NCAPG2, NCBP1, NCKAP1L, NCOA7, NCOR1, NDRG2, NDST1, NDUFA10, NDUFS1, NDUFS2, NEB, NECTIN3, NEDD4, NEFM, NEIL1, NEK11, NELFB, NEMF, NEMP1, NES, NEU3, NEU4, NEURL1, NIBAN1, NICN1, NIN, NIPBL, NLE1, NLRC3, NLRP12, NLRP4, NME1, NME7, NME8, NMT2, NOC3L, NOG, NOL10, NOL7, NOP2, NOP58, NOS1, NOS2, NOTCH2, NPAS2, NPAS4, NPL, NPR1, NPR2, NPTN, NPTX1, NPTX2, NR3C1, NR4A1, NRAP, NRIP1, NRM, NRP2, NRXN1, NRXN2, NRXN3, NSD2, NSF, NSUN4, NSUN7, NT5C2, NT5C3A, NT5C3B, NT5DC3, NUDT12, NUP205, NUP210, NUP35, NUP85, NXF2B, NXPH1, NYX, OBSL1, ODC1, OGDH, OGFOD1, OPLAH, OPN4, OPRD1, OPTN, OR10A6, OR52P1, OR6C4, ORC2, OSBPL10, OSBPL1A, OSBPL3, OTOF, OTULIN, P2RX5, P4HA1, PA2G4, PACS2, PAFAH1B2, PALLD, PAN2, PAOX, PAPLN, PAPPA2, PAQR5, PARD3, PARG, PARP14, PARP4, PARP6, PATL1, PBK, PCDH1, PCDH10, PCDH11X, PCDH12, PCDH15, PCDH7, PCDH9, PCDHA2, PCDHA7, PCDHA8, PCDHAC2, PCDHB3, PCDHGA11, PCDHGA12, PCK2, PCMTD1, PCNT, PCNX2, PCOLCE, PCSK1, PCSK2, PCSK5, PCYT1A, PDCD2, PDCD7, PDE11A, PDE4A, PDE4D, PDE6B, PDGFRB, PDHA1, PDHB, PDK3, PDS5B, PDZD4, PER1, PER2, PEX13, PFAS, PFKM, PFKP, PGA5, PGC, PGLYRP1, PGLYRP2, PGM1, PGM3, PGRMC1, PGRMC2, PHAF1, PHF19, PHF8, PHKG1, PHLDB2, PHPT1, PHRF1, PIEZO2, PIGQ, PIGR, PIH1D1, PIH1D2, PIK3C2B, PIK3C3, PIK3CD, PIK3CG, PIM1, PIP5K1C, PIPOX, PITPNC1, PKD1, PKD1L1, PKD1L2, PKD2, PKD2L1, PKN2, PLA2G15, PLA2G4F, PLAAT3, PLAGL2, PLB1, PLBD2, PLCB1, PLCB3, PLCD3, PLCG1, PLCL1, PLCL2, PLCXD1, PLD1, PLD2, PLD3, PLEC, PLEKHA6, PLEKHA7, PLEKHB2, PLEKHF2, PLEKHG4B, PLEKHG6, PLEKHN1, PLOD2, PLRG1, PLXDC1, PLXNA1, PLXNA3, PLXNB2, PNOC, PNP, PNPLA8, POC1A, POFUT1, POGK, POLA1, POLB, POLG, POLQ, POLR2A, POMK, POR, POU4F1, PPA1, PPEF1, PPEF2, PPFIA2, PPFIBP2, PPM1A, PPM1H, PPP1R14A, PPP1R3G, PPP2R2B, PPP2R3C, PPP2R5C, PPP3CA, PPP4C, PPT1, PPTC7, PRAM1, PRDM16, PRDM9, PRDX1, PRDX6, PREP, PRF1, PRKAA2, PRKAB2, PRKCB, PRKCD, PRKCE, PRKCI, PRKCSH, PRKD3, PRKDC, PRKG1, PRKG2, PRKN, PRMT5, PROC, PRODH, PRPF18, PRPF39, PRPF8, PRPSAP1, PRRC1, PRRC2B, PRSS16, PRSS23, PRSS37, PRTG, PSD, PSMB10, PSMB5, PSMB9, PSMD13, PSME3, PTCHD3, PTGIS, PTGS2, PTK2, PTPN6, PTPN7, PTPRB, PTPRD, PTPRQ, PTPRZ1, PTRH1, PVALB, PXDN, QSOX2, RAB11B, RAB11FIP1, RAB11FIP5, RAB1A, RAB23, RAB26, RAB27B, RAB38, RAB39B, RABEPK, RABGGTB, RAG1, RAG2, RALGAPA2, RAMP1, RAPGEF1, RAPGEF6, RAPSN, RASAL2, RASEF, RASGRP1, RASIP1, RASSF1, RBM15, RBM25, RBM26, RBM4, RBM5, RBP3, RBPMS, RBSN, RCBTB2, RCHY1, RCL1, RCN1, RCOR3, RDH12, RDH5, RDH8, RDX, RERGL, REXO1, REXO4, RGS7, RGS9BP, RHOD, RHOT1, RIMS1, RIPK3, RIPOR1, RIPOR2, RLN3, RND3, RNF123, RNF139, RNF14, RNF213, RNF34, RNH1, RNPC3, ROBO1, ROBO2, ROCK1, ROCK2, ROPN1L, ROR1, RPA2, RPE65, RPGRIP1, RPL11, RPLP0, RPN1, RPS15, RPS23, RPS6KA5, RPTOR, RRAS2, RRN3, RTKN, RTTN, RUNX1, RUSC2, RWDD2B, RYR1, RYR2, RYR3, SACK1B, SACK1C, SACK1E, SACS, SAMD3, SAMD9, SAP30BP, SARDH, SART1, SAT2, SATB1, SATB2, SBF1, SBNO2, SCAMP1, SCARB1, SCN4A, SCUBE1, SCUBE2, SCUBE3, SDS, SEC13, SEC14L1, SEC14L2, SEC24B, SEC61B, SEC62, SEL1L3, SELENBP1, SELENOT, SEMA3A, SEMA3F, SEMA4D, SEMA6B, SEMA7A, SENP3, SENP5, SEPTIN4, SEPTIN9, SERPINA1, SERPINA10, SERPINA7, SERPINB1, SERPINF2, SETD3, SETX, SEZ6, SF3A3, SGK1, SGK2, SGPL1, SH3BGR, SH3BP4, SH3D19, SH3GL2, SHANK3, SHMT1, SHOC2, SHTN1, SIGLEC1, SIPA1L1, SIPA1L2, SIPA1L3, SIRPB1, SKAP1, SLAMF1, SLAMF9, SLC12A3, SLC12A4, SLC12A7, SLC15A1, SLC16A13, SLC16A3, SLC16A9, SLC1A7, SLC22A13, SLC22A4, SLC23A2, SLC25A12, SLC25A23, SLC25A24, SLC26A3, SLC26A5, SLC26A6, SLC30A4, SLC30A9, SLC34A1, SLC34A2, SLC35D3, SLC35H1, SLC39A7, SLC3A2, SLC41A2, SLC44A4, SLC4A1, SLC4A2, SLC4A3, SLC4A5, SLC5A7, SLC66A1, SLC68A1, SLC6A16, SLC8A1, SLC9A2, SLC9A8, SLIT3, SLITRK1, SLITRK3, SLU7, SMARCAD1, SMARCC1, SMC1A, SMC6, SMCHD1, SMG1, SMOX, SMPD4, SMYD1, SMYD2, SNAPC3, SNCAIP, SND1, SNTG1, SNX1, SNX11, SNX13, SNX24, SNX27, SNX29, SORCS1, SORL1, SOWAHC, SOX21, SOX5, SOX9, SPAG5, SPAG9, SPATA7, SPDEF, SPDYA, SPICE1, SPINT2, SPPL2B, SPTBN2, SPTBN4, SRBD1, SRCAP, SRPK2, SRSF3, SSC4D, SSH1, SSH2, ST18, ST3GAL1, ST3GAL5, STAB1, STAB2, STAC, STAG1, STAG2, STAMBP, STAMBPL1, STAR, STARD13, STARD3, STARD5, STAT3, STAT4, STIM1, STK17A, STK32C, STK36, STK40, STXBP5, SUCLA2, SULF2, SULT2A1, SULT2B1, SULT6B1, SUN2, SUSD6, SVEP1, SVIL, SYBU, SYNE1, SYNE2, SYNE3, SYNPO2L, SYT9, SYTL2, TAAR1, TAB1, TAB2, TAF1, TAF1A, TAF4B, TAF7L, TAF9, TANC2, TANGO2, TAOK2, TAOK3, TASOR, TBC1D20, TBC1D23, TBC1D5, TBCC, TBCD, TBL1Y, TBL3, TBX6, TCF12, TCF21, TCHH, TDP1, TDRD1, TDRD15, TDRD7, TDRKH, TECR, TEDC2, TENM3, TENT4A, TENT5A, TENT5C, TERT, TET2, TET3, TEX2, TEX261, TF, TFR2, TFRC, TG, TGFBR1, TGFBRAP1, TGM1, TGM2, THBS1, THBS4, THOC2, THRA, THRB, THSD7A, TKT, TLN2, TLR1, TLR2, TLR3, TLR7, TLR9, TM4SF4, TMC2, TMC3, TMCC1, TMED3, TMEM120B, TMEM132D, TMEM178A, TMEM182, TMEM184C, TMEM237, TMEM41A, TMEM59, TMEM62, TMEM65, TMPRSS3, TMTC3, TMTC4, TNC, TNFAIP2, TNFRSF1A, TNN, TNNI1, TNNI2, TNNT2, TNRC18, TNS1, TOMM70, TOP2A, TOP2B, TOPBP1, TPI1, TPO, TPTE2, TRAIP, TRAPPC13, TRAPPC6B, TRAPPC9, TRIM14, TRIM16, TRIM25, TRIM35, TRIM69, TRIM77, TRIO, TRMO, TRMT10A, TRMT61B, TRNT1, TRPC4, TRPC5, TRPC6, TRPC7, TRPM1, TRPM4, TSC22D1, TSEN34, TSG101, TSHR, TSLIG3A, TSLIG3C, TSPAN17, TSPAN4, TTC22, TTF1, TTI2, TTK, TTLL4, TTLL5, TTLL9, TTN, TUT1, TXN, TXNDC16, TXNRD2, TYK2, TYMP, TYRO3, TYSND1, TYW2, UACA, UBA3, UBA6, UBAP2L, UBC, UBE2L3, UBE2O, UBE3A, UBE3C, UBL7, UBLCP1, UBQLN4, UBR1, UBR3, UBR4, UBR5, UBTD1, UBTF, UBXN1, UCHL1, UCP2, UEVLD, UFSP2, UGGT2, UGT1A1, UGT2A1, UGT2B17, UGT8, UHMK1, UMOD, UNC13A, UNC13B, UPF2, URGCP, USF2, USH2A, USP15, USP16, USP21, USP28, USP46, USP48, USP5, USP7, UST, UTP11, UTP15, UTP20, UTRN, VANGL2, VARS1, VARS2, VAV3, VCAN, VCPIP1, VIPR1, VLDLR, VMA22, VN1R5, VPS13C, VPS13D, VPS4B, VPS52, VPS54, VPS8, VRK1, VRK3, VSIG10L, VSTM2A, VWA1, VWA8, VWF, WARS1, WASHC5, WDFY4, WDR11, WDR26, WDR27, WDR3, WDR35, WDR43, WDR82, WDR83, WEE1, WNK3, XAF1, XDH, XIAP, XKR9, XRN1, XYLT1, YAF2, YIPF6, YTHDC2, YTHDF1, ZAN, ZBTB7B, ZC3H14, ZC3H18, ZC3H8, ZDHHC11, ZDHHC18, ZEB2, ZFHX3, ZFHX4, ZFYVE26, ZGPAT, ZHX1, ZHX2, ZIC1, ZMIZ2, ZMYM1, ZMYM4, ZNF106, ZNF236, ZNF292, ZNF337, ZNF367, ZNF462, ZNF521, ZNF532, ZNF536, ZNF567, ZNF608, ZNF638, ZNF71, ZP1, ZPLD1, ZRANB1, ZRANB3, ZXDC, ZZEF1
Column: mmc1.xlsx-Intensity_table_Metaboanalyst-ID

Paper: PMC6702387 (part 2 of 2)
